Gene lists read by software from the paper's tables and supplementary files (Rummagene). Names were converted to human gene symbols, whatever the organism studied; row order is not kept.

Genes (359): FYN, BMPR2, DCLK1, RET, HIPK3, PIK3CD, CDK9, ERBB4, NEK3, PIK3CA, COQ8B, OSR1, FGR, AAK1, HIPK1, SGK3, TLK1, KDR, ABL2, ACVR1, MAP2K4, CDK16, MAP3K6, INSR, TIE1, FLT4, CAMK1G, AURKA, HUNK, MAP3K5, CDK17, EPHB1, DYRK1A, HCK, CLK1, STK3, TAOK1, ACVR2B, STK32B, MAP3K11, AKT2, BMX, IRAK4, CHUK, TEK, NEK2, NTRK1, PRKCQ, NEK9, CSNK1A1L, WNK3, RAF1, PIM3, TNIK, NTRK3, BLK, DCLK2, BMP2K, MYLK4, STK17B, MARK4, CAMK4, TEC, WNK4, PKN1, CSNK1G1, CLK3, PIP4K2C, DSTYK, MKNK2, TAOK3, FES, CDKL3, NEK1, CDC42BPG, CDKL5, FGFR2, STK35, MUSK, CDK15, SIK3, SRPK1, PIK3C2G, EIF2AK1, STK17A, ITK, LATS2, ACVR2A, RIPK4, IKBKE, NEK11, CDK8, CSF1R, TRPM6, ZAP70, STK10, CLK4, PKN2, EPHA4, MAP3K13, HIPK2, EPHB6, CSK, GRK2, CIT, MET, ROS1, STK39, PRKD1, LATS1, PIK3C2B, PRKG2, RIPK1, FGFR4, MAP4K1, MAP2K5, ACVRL1, TSSK1B, MTOR, NTRK2, PKMYT1, IGF1R, MAP2K7, CSNK2A2, TLK2, FRK, NIM1K, ERBB2, BUB1, IKBKB, DDR2, PHKG2, DMPK, CDK4, ROCK1, GSK3A, MINK1, MKNK1, MAPK15, PAK5, EPHA8, NEK7, CDKL2, MAP2K3, PRKCE, MAK, CAMK2B, MAP3K19, DAPK2, WEE1, PRKD2, PRKG1, RIOK2, MATK, CDK3, MAP4K3, NEK10, GRK1, CDK14, PRKD3, ERBB3, LCK, PRKCD, CAMK1, SBK1, RIPK2, AKT1, CHEK2, STK33, TTK, MERTK, CSNK1G2, STK36, FER, PIP5K1A, MAP4K5, CDK11A, CDK7, SNRK, TAOK2, WEE2, CDK5, PIM1, FLT3, CDC42BPA, DAPK1, WNK1, SRPK3, EGFR, PAK4, EIF2AK2, MAP2K1, CASK, EPHA7, GRK3, MAP3K2, NUAK1, ACVR1B, MAPK9, PLK2, GSK3B, MYLK2, STK11, ERN1, RIOK3, TSSK3, AKT3, RPS6KB1, SRC, PAK1, AURKC, BMPR1B, LRRK2, TGFBR1, EPHB2, SLK, CSNK1E, NEK6, STK32C, EPHA6, ULK2, AURKB, PLK4, CDKL1, CAMK1D, PIKFYVE, HIPK4, PDGFRA, PTK6, MAP3K20, STK24, MST1, MAP2K2, BRSK1, CAMKK2, MAP3K9, TNK2, BRAF, MAP3K10, EPHA2, VRK2, GRK7, TESK1, CSNK1A1, MAPK1, CDK18, SGK2, SIK2, LIMK1, GAK, COQ8A, MAST1, MAP4K2, CDK11B, NUAK2, MYO3A, MAP3K1, DCLK3, SYK, CAMK2G, EPHA3, PIK3CG, LTK, CILK1, PLK1, MST1R, CAMK2D, PRKCI, EPHB3, BRSK2, DYRK2, FLT1, BTK, PHKG1, DAPK3, MAP3K4, CSNK1G3, STK32A, FGFR3, TBK1, PIP4K2B, PIK3CB, WNK2, EPHB4, STK16, CAMKK1, ROCK2, CDK2, PLK3, PDPK1, INSRR, MAPK8, IRAK1, PIK3C3, TNNI3K, MAPKAPK2, FGFR1, CHEK1, CSNK2A1, MAPK10, PAK3, MELK, KIT, PIP5K1C, CDC42BPB, AXL, STK38L, MYO3B, ULK3, ULK1, PAK2, SGK1, TNK1, ALK, STK26, MAPK3, GRK4, DYRK1B, CLK2, ANKK1, NLK, CAMK2A, TYRO3, EPHA5, TGFBR2, MAP3K15, PTK2B, NEK5, EPHA1, HASPIN, IRAK3, MAP3K3, PDGFRB, PTK2, PRKCH, RIOK1, PRKX, LIMK2, STK25, PIM2, BMPR1A, MAP2K6, CDK13, MARK1, MAPK7, PI4KB, MYLK, NEK4, MARK2, MAP4K4, MARK3, PAK6, CSNK1D, SRPK2, SRMS, LYN, DDR1, MAPKAPK5, TXK
Column: jm2c00996_si_003.xlsx-Sheet1-DiscoveRx_Gene_Symbol
Caption: jm2c00996_si_003.xlsx

Genes (389): NTRK2, CHEK1, CAMK1G, CAMK2D, TBK1, EPHA5, TGFBR1, PAK1, BRSK2, LIMK2, GRK2, SRPK3, KIT, AAK1, ALK, CDK7, SLK, RIOK1, TAOK1, YES1, NUAK2, TLK2, MAP2K2, MAPK4, CSNK2A2, ULK2, NTRK1, PIP5K1C, PIK3C2G, PRKG2, SGK2, GAK, CDK8, STK36, RPS6KA5, INSR, STK33, ABL1, STK16, PDGFRA, PNCK, DSTYK, STK32B, STK26, SRMS, TTK, MAP2K5, AURKB, PRKAA2, TEC, MAP3K11, ERBB2, CAMK2G, IKBKE, EPHA2, HASPIN, VRK2, MAP2K1, EIF2AK1, CDK9, PRKCQ, OXSR1, MAPK8, AURKC, ACVRL1, LATS1, CDK3, PDGFRB, RPS6KA2, BRAF, NEK10, MARK4, MAP3K5, CSNK1G1, MAP3K9, PRKD3, IRAK1, MAP3K7, PIK3C2B, STK32A, SBK1, FRK, STK17A, FGFR2, CDK4, CDC42BPB, ACVR2B, TESK1, PRKCI, CDC42BPA, NEK7, DDR1, WEE1, RPS6KA1, MAP3K6, MAPKAPK2, PAK6, EPHA1, PLK3, CDK11B, AXL, FGFR3, PLK2, MAP3K20, BMPR1A, CDK14, CHEK2, STK39, MAP4K5, SRPK1, PIM2, DMPK, HIPK1, EPHA3, DDR2, MTOR, RPS6KA6, PAK3, BMX, PRP4K, TGFBR2, MAP4K2, PRKD1, MAP3K3, NEK2, SRC, PKN2, CSNK2A1, SNRK, KDR, PKN1, CSNK1G2, RPS6KB1, AKT1, MAP4K1, SGK3, CLK1, CLK2, MST1R, EPHB2, BUB1, CDK18, STK11, GRK1, PI4KB, MAP4K3, RIOK3, ERN1, CDK17, MAPK15, MYO3B, JAK3, TNNI3K, LYN, CASK, PRKACB, LCK, ITK, MAPK9, TIE1, MAPK14, STK38L, MAPK13, LIMK1, PIP4K2C, PIM1, RIPK4, PTK2, RAF1, ROCK2, IGF1R, TNK1, EPHB4, SGK1, MARK3, INSRR, MYLK4, CSNK1A1, BMP2K, CLK4, FER, CDK5, SRPK2, MAP2K7, SYK, MAP3K4, MAPK7, TNK2, WNK3, GRK4, WNK1, ULK1, FGR, LATS2, CILK1, FLT4, RIOK2, PIKFYVE, ACVR2A, ULK3, MARK1, CDK15, MAK, PLK4, NLK, MAST1, PRKD2, HCK, CDKL5, MERTK, GRK7, FGFR4, MAP3K10, DCLK2, NEK3, NEK4, JAK1, DAPK3, ACVR1, ANKK1, EPHB6, HIPK3, DYRK1B, MAPK3, PRKG1, AKT3, PRKCH, PTK2B, MAP3K12, LTK, MAP3K19, PAK2, DCLK3, HIPK4, DYRK1A, BMPR2, CDK16, CDK13, STK17B, FES, GRK3, PHKG2, ABL2, MAPK11, EPHA8, MELK, FLT3, CDK19, ROS1, ZAP70, NUAK1, MYO3A, COQ8B, TYK2, NEK11, RIPK2, STK24, WNK2, MAP2K6, CSF1R, MKNK2, MAPKAPK5, PIK3CD, STK38, STK3, TLK1, CSK, GSK3B, PIK3CG, EPHA4, NEK9, NTRK3, PRKX, MAPK6, BLK, MARK2, EIF2AK2, CDKL1, TEK, DYRK2, NEK1, PIP4K2B, FGFR1, PAK5, CSNK1G3, CAMK1, MINK1, TRPM6, MET, CAMKK2, PAK4, TXK, MAP3K14, AURKA, MAPK12, TNIK, PIK3C3, NEK6, MKNK1, RPS6KA4, BMPR1B, MUSK, CHUK, SIK1, TYRO3, CAMK2A, PKMYT1, EPHB3, PIP5K1A, CSNK1A1L, BRSK1, MAP2K4, COQ8A, JAK2, CLK3, IKBKB, MAPK10, HIPK2, RIPK1, LRRK2, MYLK, MAP3K15, ACVR1B, DAPK1, PTK6, GSK3A, EIF2AK4, CAMK1D, TSSK3, CSNK1E, SIK2, IRAK3, CDK2, ERBB4, STK10, WEE2, MAP3K13, EGFR, PHKG1, PRKCE, STK25, RPS6KA3, MATK, EPHA6, CIT, AKT2, ROCK1, TAOK3, RET, DAPK2, MAP4K4, MAP3K2, STK32C, EPHA7, PIM3, CDK11A, TSSK1B, CDC42BPG, CDKL3, EPHB1, CDKL2, PIK3CA, PLK1, MYLK2, TAOK2, MAP3K1, CAMK4, MAP2K3, PRKAA1, FYN, PRKACA, PDPK1, BTK, STK35, NEK5, PRKCD, IRAK4, DCLK1, STK4, WNK4, FLT1, MYLK3, ERBB3, CAMK2B, HUNK, MAPK1, CAMKK1, CSNK1D, PIK3CB
Column: jm2c00996_si_003.xlsx-Sheet1-Entrez_Gene_Symbol
Caption: jm2c00996_si_003.xlsx

Paper: PMC9574854
